Source: Rummagene, which extracts columns of genes from supplementary tables. Genes are given as human symbols even where the study used another organism, and not in the table's order.

Genes (13): AQP1, AQP10, AQP11, AQP12A, AQP2, AQP3, AQP4, AQP5, AQP6, AQP7, AQP8, AQP9, MIP
Column: v1.xml-Table_1-AQP

Paper: PMC4067137
